Paper: PMC11538482
Source: Rummagene, which extracts columns of genes from supplementary tables. Genes are given as human symbols even where the study used another organism, and not in the table's order.

Column: 41467_2024_Article_53776.nxml--Marker
Genes (9): ANPEP, CD34, CD81, MCAM, NCAM1, NGFR, NT5E, PTPRC, THY1
